Paper: PMC6553779
Gene lists read by software from the paper's tables and supplementary files (Rummagene). Names were converted to human gene symbols, whatever the organism studied; row order is not kept.

Column: pone.0218003.s006.docx-0-Gene
Caption: PINK1, COL1A1, FN1, ACTA2, NOX4, IL6 and IL1B (Integrated DNA Technologies, assay numbers in **S6 Table**)  Probe assays used in this work.(DOCX)  Click here for additional data file
Genes (9): IL1B NOX4 ACTA2 TLR9 COL1A1 IL6 TGFB1 PINK1 FN1
